Gene lists read by software from the paper's tables and supplementary files (Rummagene). Names were converted to human gene symbols, whatever the organism studied; row order is not kept.

Genes (7): SOX10 GFAP GATA3 INSM1 PNMT CDX2 TTF1
Column: v1.xml-Table_1-Antibody

Paper: PMC7530041
